Paper: PMC11157070
Gene lists read by software from the paper's tables and supplementary files (Rummagene). Names were converted to human gene symbols, whatever the organism studied; row order is not kept.

Column: fcvm-11-1345421.nxml-Table_2-Genes_in_HGI
Genes (34): CSNK2B PRKCB GSK3A HDAC1 RASGRF1 PLCG2 ZAP70 ELK1 PRKCZ PIK3R1 NFKBIE PLCG1 EIF2AK2 GSK3B BTK RPS6KA5 REL HDAC5 AKT1 IKBKB IKBKG MAP3K7 PRKCA RELA AKT2 MAPK14 NFKBIA NFKB1 LCK MAP3K8 BLNK MAPK8 PRKCQ NFKB2
